Gene lists read by software from the paper's tables and supplementary files (Rummagene). Names were converted to human gene symbols, whatever the organism studied; row order is not kept.

Genes (37): IL6ST, CSF2, GDF5, TNFSF11, IL7, MIF, EGF, GH1, CSF3, MET, GDF15, IL17A, TGFB1, TNFSF12, S100A9, IGFBP3, IL10, CD40LG, IL6, TNFRSF10B, THBS1, VEGFA, IGFBP7, IFNG, SMAD7, IL19, LTA, IL2, CCL2, GZMA, PRL, TGFB2, IL15, EDA2R, TNFRSF1B, SMAD4, CXCL8
Column: 13287_2017_721_MOESM4_ESM.docx-0-Regulation_of_apoptosis_37_proteins
Caption: hAECs-mediated the recovery of ovarian function, including regulation of apoptosis (37 proteins), immune response (3**4**)  This list showed the enriched cytokines in hAECs conditioned medium. These cytokines participate in the regulation of apoptosis (37 cytokines), immune response (34 cytokines), angiogenesis (24 cytokines), or cell cycle progression (16 cytokines). (DOCX 20 kb)

Genes (34): SMAD7, FST, CXCL1, IL17A, TGFB1, IL21, IL10, CXCL2, CD40LG, IFNG, IL13, CCL8, IGFBP3, CSF2, IL6ST, IL13RA1, IL6, CXCL8, IL7, TGFB2, IL2, CCL2, TNFRSF1B, CSF3, LTA, VEGFA, TGFB3, IL19, CCL18, TNFSF11, SMAD4, IL15, PLAU, MIF
Column: 13287_2017_721_MOESM4_ESM.docx-0-Immune_response_34_proteins

Genes (24): NRG2, THBS1, CXCL8, CXCL1, PROK1, MET, GDF5, IL6, PDGFA, CD40LG, VEGFA, FGF16, PLAU, CCL2, TGFB1, MIF, ROBO4, TGFB2, MMP14, IL15, CSF3, THBS2, FZD4, TNFSF12
Column: 13287_2017_721_MOESM4_ESM.docx-0-Angiogenesis_24_proteins

Genes (16): IL6, TGFB2, PDGFA, TNFSF11, FGF10, FGF5, TGFB3, TGFB1, CSF2, CXCL8, PROK1, SMAD7, S100A9, SMAD4, VEGFA, EGF
Column: 13287_2017_721_MOESM4_ESM.docx-0-Regulation_of_cell_cycle_16_proteins

Genes (108): FGF13, SMAD4, THBS2, TMEFF1, FGL1, CHRDL2, FST, TREM1, CRIM1, FGF11, ANGPTL7, ERBB3, IL7, CCL8, EDA2R, TNFRSF10B, FGF16, IL13, FGF10, CXCL9, EDN3, CNTFR, TNFSF12, GH1, PROK1, CNTF, IL21, TGFB3, IDE, NRG3, GDF11, MET, UBA52, CSF2, EGF, LIFR, SIGLEC5, CCL18, IL2, GDF5, TNFSF11, IL6ST, FZD4, BMP15, IGFBP3, PRL, FGF17, NID1, EPO, IL15, RELT, NRG2, CXCL8, EDN2, LTB, GFRA3, TMEFF2, IL17A, FGF5, CXCL2, IL1A, SIGLEC9, EDN1, IL6, S100A9, INHBC, IL13RA1, GZMA, TNFRSF1B, ROBO4, IFNG, IL19, CCL2, CCL28, CD40LG, IGFBP7, CXCR4, GDF9, APLNR, LTA, THBS1, CSF3, MMP8, CXCL1, TYRO3, INSR, THPO, IL10, VEGFA, KREMEN1, ICAM5, HCRTR2, PLAU, KREMEN2, GRN, TGFB2, GDF3, SMAD7, WFIKKN1, TGFB1, MMP11, MIF, MMP14, LTBP1, MMP10, IGFBP2, GDF15, PDGFA
Column: 13287_2017_721_MOESM3_ESM.docx-0-Gene_name
Caption: was set up as follows: (1) The intensity of chemoluminescence intensity should be over **3**  This list showed the 109 enriched cytokines in conditioned medium of hAECs. (DOCX 29 kb)

Paper: PMC5704397
